Paper: PMC12708719
Source: Rummagene, which extracts columns of genes from supplementary tables. Genes are given as human symbols even where the study used another organism, and not in the table's order.

Column: 42003_2025_9159_MOESM4_ESM.xlsx-Figure_6E-Figure_6E
Genes (9): BFSP1 BFSP2 CRYAA CRYAB CRYBB2 CRYGC MIP PAX6 PROX1
